Source: Rummagene, which extracts columns of genes from supplementary tables. Genes are given as human symbols even where the study used another organism, and not in the table's order.

Genes (14): KIR2DL1 KIR2DL2 KIR2DL3 KIR2DL4 KIR2DL5A KIR2DL5B KIR2DS1 KIR2DS2 KIR2DS3 KIR2DS5 KIR3DL1 KIR3DL2 KIR3DL3 KIR3DS1
Column: fimmu-15-1423149.nxml-Table_2-Allele; Table_1.xlsx-Supplementary_Table_8-Supplementary_Table_8_Meta-regression_of_Dominant_Copy_Number_Variation_effects_in_cases_and_controls

Genes (13): CD7 GNLY KIR2DL1 KIR2DL3 KIR2DL4 KIR3DL1 KIR3DL2 KIR3DL3 KLRC2 KLRF1 KLRG1 NCR1 NKG7
Column: fimmu-15-1423149.nxml-Table_4-Gene

Paper: PMC11266021
